Source: Rummagene, which extracts columns of genes from supplementary tables. Genes are given as human symbols even where the study used another organism, and not in the table's order.

Genes (18): ABTB3 CLMN CNKSR3 COL4A4 FGF13 GRID2IP GRIN2D LHFPL3 MARCHF3 NTNG1 NXPH1 RGS16 RNF220 ROBO1 SHOX2 TAFA4 VAV3 ZFHX3
Column: 41586_2024_7606_MOESM1_ESM.pdf-31-GEP_Exc_11_PTPN3

Genes (22): ALCAM CA8 CLSTN2 FBN2 GPC5 HTR4 MAFB MSR1 NPY PDE3A PTPRK RIT2 RYR3 SGCD SORCS1 SST SULF1 TAFA1 THSD7B TRPM3 TSHZ2 TTN
Column: 41586_2024_7606_MOESM1_ESM.pdf-37-ABI3BP

Genes (6): CHRNA3 GAD2 KIFC3 LEF1 SLC6A11 SPON1
Column: 41586_2024_7606_MOESM1_ESM.pdf-49-00

Genes (6): CHRM2 EPHA4 GRM3 MEIS2 OTX2 VAV3
Column: 41586_2024_7606_MOESM1_ESM.pdf-49-Unnamed_6

Genes (7): CHRM2 EPHA4 GAD2 GRM3 KIFC3 RORB TCN1
Column: 41586_2024_7606_MOESM1_ESM.pdf-49-Unnamed_7

Genes (6): C8orf34 CPAMD8 DCLK1 NRXN3 PLCXD3 ROBO2
Column: 41586_2024_7606_MOESM1_ESM.pdf-64-Unnamed_1

Genes (6): HPSE2 KCND2 LGR6 LUZP2 RALYL RGS6
Column: 41586_2024_7606_MOESM1_ESM.pdf-64-Unnamed_6

Genes (7): CDK19 DGCR2 GPC6 LRRC7 NTNG1 PRKAR1B SGCZ
Column: 41586_2024_7606_MOESM1_ESM.pdf-95-Unnamed_2

Genes (10): DDX17 DENND3 DNAJB1 HSP90AA1 HSPH1 MACF1 MAF MEF2A PPP1R15A SLCO2B1
Column: 41586_2024_7606_MOESM1_ESM.pdf-97-AIF1_S100A9

Genes (6): CST3 HINT1 SPP1 STMN1 TRMT112 VAMP8
Column: 41586_2024_7606_MOESM1_ESM.pdf-97-LGALS1RGCC

Genes (6): BSG IRF1 LSM4 PRDX1 PSMB9 YWHAH
Column: 41586_2024_7606_MOESM1_ESM.pdf-100-Unnamed_1

Genes (6): CPE CPEB2 DOCK7 FAIM2 MT1M PRNP
Column: 41586_2024_7606_MOESM1_ESM.pdf-143-Unnamed_5

Genes (5): CFP MCAT QPCT TCN1 TH
Column: 41586_2024_7606_MOESM1_ESM.pdf-146-MT_PFC

Genes (7): ACP6 B2M CDC42SE2 MYO19 NPAS2 ORAI2 ZNF451
Column: 41586_2024_7606_MOESM1_ESM.pdf-146-ADARB2CELF1

Genes (9): CAPN2 CDR2 CHDH FBXO2 HMGN2 KANK2 LGMN NQO1 ODC1
Column: 41586_2024_7606_MOESM1_ESM.pdf-166-GPX3

Genes (10): ADORA1 CAPN2 CDR2 CHDH FBXO2 HMGN2 KANK2 LGMN NQO1 ODC1
Column: 41586_2024_7606_MOESM1_ESM.pdf-166-GPX3_1; 41586_2024_7606_MOESM1_ESM.pdf-166-GPX3_2; 41586_2024_7606_MOESM1_ESM.pdf-166-GPX3_3

Genes (18): ADORA1 AP3B2 AVIL CAPN2 CDR2 CHDH CHI3L2 FBXO2 GPCPD1 GPX3 HMGN2 KANK2 LGMN MARCHF6 NQO1 ODC1 PNPLA6 SLC39A11
Column: 41586_2024_7606_MOESM1_ESM.pdf-167-AP3B2; 41586_2024_7606_MOESM1_ESM.pdf-167-AP3B2_1; 41586_2024_7606_MOESM1_ESM.pdf-167-AP3B2_2

Genes (17): ADORA1 AVIL CAPN2 CDR2 CHDH CHI3L2 FBXO2 GPCPD1 GPX3 HMGN2 KANK2 LGMN MARCHF6 NQO1 ODC1 PNPLA6 SLC39A11
Column: 41586_2024_7606_MOESM1_ESM.pdf-168-AP3B2; 41586_2024_7606_MOESM1_ESM.pdf-168-AP3B2_1; 41586_2024_7606_MOESM1_ESM.pdf-168-AP3B2_2; 41586_2024_7606_MOESM1_ESM.pdf-168-AP3B2_3; 41586_2024_7606_MOESM1_ESM.pdf-169-AP3B2; and 3 more

Paper: PMC11338834
